Paper: PMC7941587
Gene lists read by software from the paper's tables and supplementary files (Rummagene). Names were converted to human gene symbols, whatever the organism studied; row order is not kept.

Column: CNR2-1-e1002.nxml--Unnamed_0
Caption: successfully obtained the information from 14 cases. We obtained an average sequencing depth of 7**3**  Whole exome sequencing results of 14 tumors and corresponding blood‐derived DNAFANCABRCA2POLEXPAATMRECQL4RECQL5ERCC6Mutation load
Genes (8): ATM, BRCA2, ERCC6, FANCA, POLE, RECQL4, RECQL5, XPA
